Paper: PMC5537607
Source: Rummagene, which extracts columns of genes from supplementary tables. Genes are given as human symbols even where the study used another organism, and not in the table's order.

Column: onc201759x1.docx-0-Gene
Caption: Click here for additional data file
Genes (15): ACO2 ACTB BBC3 FH GLS2 HK2 IDH3A OGDH PFKFB3 PFKM SCO2 SDHB SUCLG2 TIGAR TP53I3
